Paper: PMC11846988
Gene lists read by software from the paper's tables and supplementary files (Rummagene). Names were converted to human gene symbols, whatever the organism studied; row order is not kept.

Column: 42003_2025_7594_MOESM2_ESM.csv--Unnamed_0
Genes (1142): ABCA1, ABCA2, ABCA8, ABCC4, ABCG1, ABHD5, ABL2, ACSL3, ACSL4, ACTRT3, ACVR2B, ADAMTS4, ADAMTSL4, ADD3, ADGRE5, ADGRG6, ADIRF, ADM, AFAP1, AFF3, AFF4, AGAP1, AGO1, AGO2, AHCTF1, AHNAK, AHR, AKAP11, AKAP12, AKAP13, AKT3, ALAS1, ALCAM, ALDH1A1, ALDH3A2, ALDOA, ALPK3, AMPD2, ANGPTL4, ANK1, ANKH, ANKLE2, ANKRD11, ANKRD17, ANKRD22, ANKRD26, ANKRD36, ANKRD36C, ANKRD37, ANKRD65, ANKS1A, ANXA1, ANXA2, AP1S2, APAF1, APC, APLP1, APOC1, APOC2, APOD, APOE, APOL6, ARAP2, AREG, ARFGEF1, ARFGEF2, ARHGAP18, ARHGAP20, ARHGAP21, ARHGAP26, ARHGAP35, ARHGAP5, ARHGEF40, ARID1B, ARID5B, ARL4C, ARL5B, ARL8B, ARRDC2, ARRDC3, ASAP1, ATAD2, ATAD5, ATF7IP, ATF7IP2, ATM, ATOH8, ATP13A3, ATP1B1, ATP1B3, ATP2A2, ATP2B1, ATXN1, AURKB, AVPI1, B3GALNT2, B3GNT5, B4GALT1, BAG3, BAZ1A, BAZ1B, BAZ2B, BBS5, BCAS2, BCAT1, BCL11A, BCL2, BCL2L11, BCOR, BDP1, BIRC3, BIRC6, BLTP1, BLVRA, BMP2K, BMPR2, BNC2, BOD1L1, BPTF, BRCA2, BRI3, BRIP1, BRWD1, BRWD3, BST1, BTAF1, BTG1, BTG2, BTG3, BUB1, C1orf122, C3orf62, C5AR1, C5AR2, CA2, CACNA1A, CACNA1D, CACNB4, CADM1, CAGE1, CALM1, CAMK2N1, CAMSAP1, CAMSAP2, CASS4, CBLN3, CBR3, CBX4, CCDC144A, CCDC146, CCDC170, CCDC171, CCDC88A, CCL17, CCL2, CCL20, CCL3, CCL4, CCL4L2, CCL8, CCNA2, CCND2, CCNE2, CCNH, CCSAP, CD14, CD163, CD163L1, CD274, CD40, CD44, CD48, CD55, CD69, CD79A, CD80, CD81, CD83, CD84, CD9, CD93, CDC14B, CDC20, CDC42BPB, CDC42EP2, CDCA5, CDH13, CDK13, CDKN1A, CDKN2B, CDV3, CEBPB, CEBPD, CENPE, CENPM, CEP128, CEP170, CEP290, CEP295NL, CEP350, CEP55, CEP68, CFAP44, CFLAR, CH25H, CHD1, CHD2, CHD3, CHD4, CHD7, CHD8, CHIT1, CHKA, CHML, CHMP1B, CHSY1, CIITA, CIT, CITED2, CKB, CLDN11, CLDN3, CLEC10A, CLEC12A, CLEC4E, CLEC5A, CMKLR1, CNKSR2, CNN2, CNP, CNTNAP2, CNTRL, COXFA4L3, CPAP, CPEB4, CPM, CREBBP, CREM, CRIP1, CRYBG3, CSGALNACT1, CSNK1G2, CSRNP1, CST3, CST7, CSTA, CTSL, CTSZ, CTTNBP2, CUL1, CX3CR1, CXCL10, CXCL14, CXCL2, CXCL8, CXCR2, CXCR4, CYB5D1, CYRIA, DAAM1, DACT1, DBI, DDIT4, DDX21, DDX3X, DDX60L, DENND11, DENND4C, DGKA, DGKD, DGKH, DHRS9, DICER1, DIP2A, DIXDC1, DMXL2, DNAJA4, DNAJB1, DNAJB4, DNAJB6, DOCK1, DOCK4, DOCK5, DOK2, DPYD, DRAM1, DSE, DST, DUSP1, DUSP4, DUSP6, DYNC1H1, DYNC2H1, DYRK1A, E2F1, EBI3, EEA1, EEIG2, EFNB2, EGR1, EGR3, EHBP1L1, EIF2AK2, EIF2AK3, EIF3A, EIF4A3, EIF4E, EIF4G3, ELL2, EMILIN2, EMP3, ENC1, ENPP1, ENPP4, EPB41L3, EPSTI1, ERC1, ERCC6, ERGIC1, ERMN, ETS2, ETV3, EZH2, EZR, F13A1, FABP3, FABP5, FADS1, FADS3, FAIM2, FAM107B, FAM110B, FAM111B, FAM13B, FAM171B, FAM43A, FAM53C, FANCI, FARP1, FAS, FBXO11, FCAR, FCGR2B, FEZ1, FFAR3, FGD4, FGF20, FGFR1, FGL2, FHAD1, FILIP1L, FKBP5, FLNA, FLT1, FMN1, FMNL2, FMNL3, FNDC3B, FNIP2, FOS, FOSB, FOSL2, FOXO3, FOXP1, FPR1, FPR3, FTH1, FYN, G0S2, GABARAPL1, GADD45B, GBP3, GCNT1, GDF15, GEM, GK, GLDN, GLIS3, GLS, GLUL, GNA13, GNAI3, GNAQ, GNLY, GOLGA3, GOLGA4, GOLGB1, GPAT3, GPATCH2L, GPCPD1, GPM6B, GPNMB, GPR183, GPR82, GPR84, GPRASP1, GPRC5B, GPRIN3, GRAMD1A, GRAMD1B, GRID2, GSTM2, H1-0, H1-1, H1-2, H1-3, H1-4, H1-5, H2AC11, H2AC25, H2AC8, H2BC15, H2BC18, H2BC21, H4C3, H4C5, HAMP, HAPSTR1, HBEGF, HEATR3, HECTD4, HELLS, HERC1, HERC5, HERPUD1, HIC1, HIF1A, HIPK2, HIVEP1, HIVEP3, HK2, HLA-DPB1, HLA-DQA1, HLA-DRA, HLX, HMGB2, HMGB3, HMOX1, HNRNPU, HOMER1, HOPX, HSP90AA1, HSP90AB1, HSPA1A, HSPA1B, HSPA2, HSPA5, HSPA6, HSPB1, HSPD1, HSPE1, HSPH1, HTRA1, HTT, HUWE1, ICAM1, ICAM4, ICOSLG, ID2, ID3, IER2, IER3, IER5, IER5L, IFI30, IFI44, IFI6, IFIT1, IFIT3, IFITM3, IFNE, IFNLR1, IFRD1, IGF1, IGFBP4, IGFBP7, IGLON5, IKZF1, IL10, IL1A, IL1B, IL1R2, IL1RAP, IL1RN, IL27, IL4I1, IL6, IL6R, IL6ST, INAFM2, ING1, INHBA, INSIG1, INSR, INTS6, IPCEF1, IQGAP1, IQGAP2, IQGAP3, IRAK2, IRAK3, IRF1, IRF2BP2, IRS2, ISG15, ISG20, ISG20L2, ITGA4, ITGA6, ITGAV, ITGAX, ITPR2, ITPRIP, ITSN1, IVNS1ABP, JAG1, JAML, JDP2, JMJD1C, JMY, JOSD1, JUN, JUNB, JUND, KBTBD8, KCNJ2, KCNJ3, KCNMA1, KCNMB1, KCNQ3, KCTD12, KDM3A, KDM6B, KHDRBS3, KIAA0232, KIF15, KIF16B, KIF1B, KIF20B, KIF21B, KIFC1, KIFC3, KLF13, KLF2, KLF4, KLF6, KLF7, KLHL24, KLHL32, KLHL5, KLHL6, KMT2A, KMT2C, KMT2D, KMT5A, KNTC1, KYNU, LACC1, LACTB, LAP3, LARP6, LCOR, LCORL, LCP2, LDLRAD4, LFNG, LGALS1, LGALS3, LGMN, LILRA4, LILRA5, LILRB1, LILRB2, LILRB5, LIPG, LITAF, LONRF3, LPL, LPP, LRRK2, LRTM3, LTA4H, LTC4S, LY6E, LYN, LYPD3, LYST, LYVE1, LYZ, MACF1, MAFB, MALT1, MAN1A1, MAN2A1, MANF, MAP1A, MAP2K3, MAP3K2, MAP3K8, MAP4K3, MAP4K4, MAP7, MARCKS, MARCO, MASTL, MAT2A, MB21D2, MBP, MCF2L, MCL1, MCOLN2, MCTP1, MDM2, MDN1, MED12L, MED13, MED13L, MEFV, MEGF9, MERTK, METRNL, MFSD2A, MGA, MGLL, MICAL3, MIDN, MIS18BP1, MITF, MMP19, MNT, MPRIP, MRC1, MROH8, MS4A6A, MSI2, MSR1, MT-ATP6, MT-CO1, MT-CO2, MT-CO3, MT-CYB, MT-ND1, MT-ND2, MT-ND3, MT-ND4, MT-ND5, MT-ND6, MT1X, MT2A, MTCL1, MTSS1, MX2, MXD4, MYBPH, MYC, MYCBP2, MYH9, MYLIP, MYO10, MYO18A, MYO1E, MYO5A, MYO9A, MYSM1, N4BP2, NAF1, NAMPT, NAV3, NBEA, NBEAL1, NBN, NCAPG, NCF1, NCOA7, NCOR2, NCS1, NDRG1, NEB, NEDD9, NFAT5, NFATC1, NFIL3, NFKB1, NFKB2, NFKBIA, NFKBID, NFKBIZ, NHSL1, NHSL2, NIBAN1, NIN, NIPBL, NKAPL, NKD1, NKTR, NLRP3, NMB, NPIPB5, NPW, NR1H3, NR4A1, NR4A2, NRG2, NRIP1, NRP2, NUAK1, NUCLEOLIN, NUDT4, NUFIP2, NUMA1, NUPR1, NUSAP1, OAS3, ODF2L, OGFRL1, OGT, OLR1, OSBPL3, OSM, OTOA, P2RX7, P2RY14, PADI2, PANK3, PAPOLG, PAPSS2, PARP14, PAXBP1, PCDH9, PCLO, PCNA, PCNT, PDE3B, PDE4B, PDE4DIP, PDGFA, PDGFB, PDIA4, PDK1, PDK4, PDSS1, PEAK1, PER1, PER3, PFKFB3, PHACTR1, PHF20L1, PHLDA1, PHLDA2, PIAS2, PID1, PIEZO1, PIEZO2, PIK3R1, PKIB, PKMYT1, PLA2G7, PLAC8, PLAT, PLAUR, PLBD1, PLCG2, PLCL1, PLEC, PLEK, PLEKHO1, PLIN2, PLP1, PLTP, PLXDC2, PLXNA2, PLXNC1, PMEPA1, PMP22, PNRC1, POGLUT1, POLR1F, POLR2J3, POU2F1, PPA1, PPARA, PPARG, PPDPF, PPFIA1, PPFIBP2, PPM1K, PPP1R15A, PPP1R15B, PPP1R3B, PPP1R3C, PRC1, PRDM1, PRKAG2, PRKCH, PROX1, PRRC2B, PRRC2C, PRUNE2, PSD3, PSME4, PSTPIP2, PTCH2, PTGER4, PTN, PTPN1, PTPN13, PTPN14, PTPN2, PTPRJ, PURB, QKI, QSER1, RAB13, RAB21, RAB31, RAB7B, RABEP1, RALGAPA1, RALGAPA2, RAMP1, RANBP2, RAPGEF1, RAPGEF2, RAPGEF6, RAPH1, RARA, RASA1, RASAL2, RASGEF1B, RASGRF1, RASGRP3, RASL11A, RASSF2, RASSF4, RASSF5, RASSF8, RBBP6, RBBP8, RBM17, RBP7, RDX, RECQL, REL, RESF1, REST, REV3L, RGCC, RGL1, RGS1, RGS13, RGS16, RGS2, RHOB, RHOBTB3, RHOQ, RHOU, RIF1, RLF, RNASE1, RNASE2, RND3, RNF144B, RNF19A, RNF19B, RNF213, ROCK1, ROCK2, RPAP2, RPGR, RPL17, RPS6KA3, RRM2B, RSAD2, RTTN, RUFY3, RUNX1, RYR1, S100A11, S100A6, S100A9, S100B, S1PR3, SACS, SAMD9, SAMD9L, SAP30, SASH1, SAT1, SCD5, SDS, SEC14L1, SECTM1, SEL1L3, SEMA6A, SEMA6D, SEPTIN8, SERINC5, SERPINB1, SERPINB9, SERPINE1, SERPINH1, SESN3, SETD2, SETX, SFMBT2, SFPQ, SGK1, SH2B3, SH3BP4, SH3BP5, SH3PXD2A, SH3TC1, SHTN1, SIAH2, SIGLEC1, SIPA1L1, SIPA1L2, SIRAL2, SIRT1, SKIL, SLA, SLC11A1, SLC20A1, SLC26A2, SLC2A3, SLC31A2, SLC39A8, SLC43A2, SLC4A7, SLC5A3, SLC7A8, SLCO3A1, SLFN13, SLK, SLPI, SMAD7, SMAP2, SMARCA1, SMARCA2, SMC4, SMCHD1, SMG1, SNX10, SNX30, SNX9, SOCS6, SORT1, SOS1, SOS2, SOX4, SPAG9, SPARCL1, SPATS2L, SPEN, SPON2, SPP1, SPRED1, SPRY1, SPRY2, SPTBN1, SPTLC2, SPTLC3, SQLE, SQSTM1, SRGAP1, SRGN, SRRM2, ST3GAL1, ST3GAL5, STAMBPL1, STIL, STK17B, STK26, STK38L, STK40, SUCNR1, SUPT6H, SUSD6, SWAP70, SYAP1, SYCP2, SYNJ1, SYNJ2, SYP, SYTL3, TAF1, TAF9, TAGAP, TAGLN2, TAMALIN, TANC2, TAOK1, TASL, TBC1D16, TCTN3, TES, TET2, TET3, TF, TFCP2L1, TFRC, TGFBI, TGFBR1, TGIF1, THBD, TIFA, TIMP1, TIPARP, TIPE3, TK1, TLR3, TLR4, TLR6, TMCC3, TMEM107, TMEM144, TMEM236, TMEM70, TMEM88, TMPO, TMX4, TNF, TNFAIP2, TNFAIP3, TNFAIP8, TNFRSF12A, TNFRSF13C, TNFRSF1B, TNFSF10, TNFSF4, TNIP1, TNRC18, TOB2, TOP2B, TP53BP2, TPM4, TPPP3, TPX2, TRA2B, TRAF1, TRAF3, TRAF5, TREM1, TRIB1, TRIM25, TRIM8, TRIO, TRIP10, TRIP11, TRIP12, TSC22D2, TSC22D3, TSPYL2, TSPYL4, TTC3, TTC7A, TTL, TTLL7, TUBA1A, TXN, TXNIP, TYMP, TYMS, TYW5, UACA, UBASH3B, UBC, UBN2, UBR4, UBR5, UGCG, USF3, USP12, USP2, USP24, USP36, USP4, USP51, USP53, USP9X, UTRN, VAMP5, VASH1, VEGFA, VIM, VMO1, VMP1, VNN2, VPS13A, VPS13B, VPS13C, VPS13D, VPS37B, WDR55, WIPF3, WNK1, WNT5A, WTAP, XAF1, XIRP1, XRN1, ZBTB1, ZBTB10, ZBTB16, ZBTB20, ZBTB37, ZBTB7A, ZC3H13, ZC3HAV1, ZDBF2, ZEB1, ZEB2, ZFAND2A, ZFAND5, ZFC3H1, ZFHX3, ZFP36, ZFP36L2, ZG16B, ZMAT1, ZMIZ1, ZMYM2, ZNF107, ZNF117, ZNF189, ZNF217, ZNF267, ZNF302, ZNF331, ZNF33A, ZNF367, ZNF407, ZNF445, ZNF503, ZNF609, ZNF843, ZNF891, ZNF90, ZNFX1, ZRANB1, ZSCAN30, ZSWIM6

Column: 42003_2025_7594_MOESM3_ESM.csv--gene
Genes (76): APOC1, APOE, ATP1B3, BRI3, CACNA1A, CCL2, CCL3, CCL4, CCL4L2, CD14, CD163, CD83, CD9, CEBPB, CEBPD, CH25H, CST3, CX3CR1, DBI, DDIT4, DIP2A, DNAJB1, DUSP1, FOS, FTH1, GLDN, GPNMB, HLA-DPB1, HLA-DRA, HSP90AA1, HSPA1A, HSPA1B, HSPB1, HSPD1, HSPE1, HSPH1, ID2, IER2, IL1B, ITPR2, JUN, JUNB, LGALS1, MACF1, MIS18BP1, MS4A6A, MT-ATP6, MT-CO1, MT-CO2, MT-CYB, MT-ND1, MT-ND2, MT-ND3, MT-ND4, MT-ND5, NFKBID, NKTR, OLR1, PADI2, PLCG2, PPP1R15A, QKI, RGS1, RHOB, RNF213, S100A11, SAT1, SOCS6, SPP1, SRGN, TRA2B, TXN, UBC, ZEB2, ZFP36, ZFP36L2
